Paper: PMC7278529
Gene lists read by software from the paper's tables and supplementary files (Rummagene). Names were converted to human gene symbols, whatever the organism studied; row order is not kept.

Column: medscimonit-26-e924934.nxml--Gene_symbol
Caption: The relationship between co-expressed genes and respiratory system diseases based on the CTD databaseBPIFA1CCL26CPA3CST1CST2FETUB
Genes (6): CST2, CST1, CPA3, CCL26, BPIFA1, FETUB
